Paper: PMC551601
Gene lists read by software from the paper's tables and supplementary files (Rummagene). Names were converted to human gene symbols, whatever the organism studied; row order is not kept.

Column: 1471-2105-6-35.nxml--Region
Caption: computed by generating all possible permutations or, for the p-values given below in Table **1**  p-values of the original two-part test and the two-part permutation test for seven regions in lung cancer cell lines; DNA methylation data from Siegmund et al. [4]CALCAPTGS2MTHFRMGMT-M1APCMYOD1ESR1
Genes (6): MTHFR CALCA PTGS2 ESR1 MYOD1 APC
